Paper: PMC5965900
Source: Rummagene, which extracts columns of genes from supplementary tables. Genes are given as human symbols even where the study used another organism, and not in the table's order.

Column: pgen.1007281.s007.xlsx-Sheet1-SYMBOL
Caption: 219 de novo variants were identified in the 202 trios (1.1 per trio, Methods, **S1 Table**)  De novo variants identified in PVNH cases.(XLSX)  Click here for additional data file
Genes (205): ACIN1 ACSS1 ADAM17 ADAM28 ADAMTS8 ADGRE1 ADGRV1 AFAP1L2 AHNAK2 ALDH1L2 ANKRD13D ARF1 ARHGAP35 ARHGAP6 ARID4B ARMC2 ASB2 ATG3 ATP1A1 ATP5ME BAG6 BCL9 BMAL1 BRINP1 C9 CADM1 CALB2 CALM3 CAMSAP1 CARD14 CARD9 CCDC180 CDC5L CDH16 CDK13 CHD5 CLCN1 CLEC16A CLXN CNN2 CNTN2 CNTROB COL18A1 COL3A1 COL6A1 CPLANE1 CRYZL1 CSMD3 DCTN1 DCX DDX23 DHX38 DLL1 DNAH1 DNAJA2 DNMT1 DOCK6 EDEM3 EDRF1 ELOVL5 ENTPD2 EP400 EPS8L3 ERP44 EXOSC3 F10 FAM168B FAM186A FAT1 FER FLG FLNA FMO4 FOXO4 FUBP3 GABRA5 GATAD2A GFRA1 GLIS3 GLTPD2 GLUL GOLGB1 GPR88 HELZ HERC4 HNRNPA0 HNRNPUL1 HTR4 IDNK IFNA8 IMPDH2 INTS10 IRS4 ITPR2 JAKMIP3 KCNMA1 KIFAP3 KIFC3 KLHL10 KLHL20 LASP1 LMTK1 LMX1A LRIG3 LRIT3 LRRC71 LRRK2 MAP1B MBNL1 MCM5 MCM8 MED14 MEIOC MEX3B MFSD12 MLLT1 MORF4L1 MSH5 MYH2 MYO10 NCR3LG1 NDUFB4 NEDD4L NFATC2 NFATC3 NLGN1 NOL10 NOL11 NOTCH1 OCEL1 OLFM4 OR1A1 OSBPL1A OXGR1 PDE6A PI4KA PIK3R1 PITPNM2 PLBD2 PLCB4 PLEKHG1 PLXNC1 PPTC7 PRPF6 PRRC2B PSMD12 PTPRJ PUF60 QRICH2 RABL2A RBM25 RFX4 RHPN1 RPH3AL SALL3 SAMD11 SCAF4 SCAF8 SCN1A SCN5A SEC63 SHKBP1 SLC15A4 SLC25A41 SLC25A48 SLC26A8 SLC29A2 SLC2A1 SPATA31D1 SPRY2 SSU72 STAMBPL1 SUSD2 SV2A SYCP2L SYNPO TBC1D4 TDP1 TENT5D TEP1 TET3 TICAM1 TLE3 TNMD TPR TRO TTC17 TUBAL3 UBAC2 UBE2Q2 UGGT1 USH2A VCAN VIRMA VTA1 WDR11 WDR35 XRRA1 ZBTB7A ZCRB1 ZNF23 ZNF365 ZNF391 ZNF711 ZNF813

Column: pgen.1007281.s010.xlsx-Sheet1-SYMBOL
Caption: and newly hemizygous genotypes identified in the PVNH trios are provided in S3 and **S4**  Compound heterozygous mutations identified in PVNH cases.(XLSX)  Click here for additional data file
Genes (250): ABCA12 ACACB ACE ACOT11 ADAM32 ADAMTS4 ADAMTSL4 ADGRL3 ADGRV1 AFG1L AGRN AKAP9 AKR1B15 ALDH1L1 ALPK3 ANK2 ANK3 ANKLE1 ANKRD11 APC2 ARFGAP2 ARHGAP30 ASPM ASXL3 ATG2B ATP13A5 BEST2 BLTP3B BOD1L1 CACNA1A CACNA1G CCDC185 CCDC88B CCIN CDH26 CELSR2 CEMIP2 CENPT CEP152 CGN CHD7 CIT CLCN6 CLN8 CNGA4 COA8 COL6A2 CRB2 CROCC CSMD1 CSMD2 CTSB CYP4V2 DAGLA DLG1 DNAH11 DNAH2 DNAH3 DNAH5 DNAH9 DOCK6 DST DUOX2 DYTN ECE2 EFHC1 EHMT2 EPHA4 EPHB6 EPS8L2 EVC2 EYS F5 FAM180A FAT1 FAT2 FAT4 FCGBP FHOD3 FLNC FMN1 FNIP2 FREM1 FSIP2 GALNT16 GBF1 GDPD3 GOLGA3 GRIP1 GSN HAPLN4 HARS2 HERC2 IGFN1 JCAD KANSL1L KHDC1 KLHL33 KLHL8 KMT2C KMT2D KNDC1 LACTB LAMA2 LAMA5 LAMB1 LATS1 LGI3 LHB LIG4 LLGL2 LRP5 LSS LYST MADD MAML3 MAN1B1 MARCHF10 MEGF8 MEI1 MIA3 MIB2 MICALL2 MIS18BP1 MMRN1 MOB2 MUC16 MUC5B MYCBPAP MYLK2 MYO15A MYO18B NBEAL1 NDUFA9 NHSL1 NID2 NKAPL NLRP5 NOC3L NOSTRIN NOTCH1 NPHS1 NRAP OBSCN OR1L4 OR5B17 OR9Q1 OSBPL5 PADI2 PANK4 PAPSS2 PCDHA3 PCNX2 PCSK1 PDE4DIP PIDD1 PIGR PIK3C2B PIP5K1A PKDREJ PKHD1L1 PKP3 PLB1 PLEC PLEKHG2 PLEKHG5 PNKD PPL PREX2 PRKG2 PRMT2IP PROSER1 PROZ PRRC2C PTPN13 PTPRB PXDNL RAPGEF3 RDH13 RMI1 ROBO1 ROR1 RYR1 RYR2 RYR3 SDCCAG8 SDK2 SEL1L3 SEMA3A SERPINA9 SGO2 SIGLEC12 SKIC2 SLC12A3 SLC28A3 SLC2A11 SLC38A10 SLC44A5 SLX4 SPATA6L SPG11 SPTBN5 STARD9 STX2 STXBP2 SVEP1 SYNE1 TANGO2 TBC1D17 TBC1D19 TCF3 TCHH TDRD3 TEKT1 TEX55 TG TICRR TMEM14C TMEM175 TNFRSF13B TNS3 TOP2A TOPAZ1 TPGS1 TPTE TRERF1 TRIM47 TTC3 TTN UBE3D UGT2A1 UGT2B15 UMODL1 UNC13C UNC80 USH2A VIRMA VPS13C VPS13D WDR81 ZBBX ZFHX3 ZFR2 ZFYVE26 ZNF208 ZNF212 ZNF225 ZNF334 ZNF646 ZNF729

Column: pgen.1007281.s009.xlsx-Sheet1-SYMBOL
Caption: compound heterozygous, and newly hemizygous genotypes identified in the PVNH trios are provided in **S3**  Homozygous and hemizygous variants identified in PVNH cases.(XLSX)  Click here for additional data file
Genes (106): ADGRV1 AFAP1L2 ALAS2 ANGPTL1 ANXA13 ARMCX4 ARSD ATP7A AWAT1 BEND2 BGN C1orf185 CA5B CCDC180 CD40LG CD99L2 CENPI CFAP47 CNGA2 COL4A6 COP1 DAB1 DACT1 DDX53 DGKD DMD ECE2 ELF4 FARP1 FLNA GEMIN8 GLUD2 GM2A GOLGA4 GYS2 HAUS7 HDAC4 ITIH2 ITIH6 JMJD6 KIAA1210 KIF16B KIF27 KLHL4 KRTAP26-1 KRTAP6-1 L1CAM LPAR4 LRP2 MAGEA6 MAGED2 MAP7D3 MEGF11 MORC4 MUCL1 MXRA5 NSDHL NYX PASD1 PASK PCNT PCSK1N PDCD1 PIK3C2G PLIN3 PLS3 PLTP PLXNB3 POLA1 PTPN13 RBBP7 RBM12B RBMXL3 RNF213 RTL4 RTL8A SATL1 SHROOM4 SLAIN1 SLC10A3 SPEG SPTBN4 SRRM2 SSX5 STARD8 TAB3 TBC1D25 THUMPD1 TIMM8A TLR2 TLR3 TLR7 TLX3 TMEM255B TMPPE TOR1AIP1 TREX2 TRMT2B TTN URB1 USP6 WWC3 ZFP3 ZNF513 ZNF641 ZXDB

Column: pgen.1007281.s012.xlsx-Sheet1-Gene
Caption: MBNL1, ARID4B, NLGN1, KIFC3, SV2A, ADAM17, KIFAP3, FUBP3, ARHGAP35, PI4KA, MCM8, EDEM3, and DCX (**S6 Table**)  Candidate genes prioritized based on co-regulation with known PNVH genes during the key developmental period (4–38 pcw).(XLSX)  Click here for additional data file
Genes (50): ADAM17 ADGRV1 ARHGAP35 ARHGAP6 ARID4B ATP1A1 BMAL1 CALM3 CDK13 CHD5 CRYZL1 DCX DDX23 DHX38 DLL1 EDEM3 EP400 FUBP3 HNRNPA0 HNRNPUL1 IMPDH2 KIFAP3 KIFC3 LRIG3 LRRK2 MBNL1 MCM8 MED14 MEX3B MFSD12 MORF4L1 NLGN1 NOL10 PI4KA PLCB4 PLXNC1 PRPF6 PTPRJ RABL2A SHKBP1 SLC15A4 SLC2A1 SSU72 SV2A TDP1 TRO WDR35 XRRA1 ZNF23 ZNF711
